Paper: PMC7881162 (part 2 of 3)
Gene lists read by software from the paper's tables and supplementary files (Rummagene). Names were converted to human gene symbols, whatever the organism studied; row order is not kept.

Column: 41467_2021_21204_MOESM9_ESM.xlsx-Figure_3f-Unnamed_1; 41467_2021_21204_MOESM9_ESM.xlsx-S4a-Unnamed_1; 41467_2021_21204_MOESM7_ESM.xlsx-Sheet1-Gene
Caption: RNA extracted from six representative GSC lines, including three good responders (G583, G561, and G56**4**)  Supplementary Data 4
Genes (14): ANAPC16 ARHGEF17 BIN1 CD47 CDK20 LUC7L MAP2 MIB2 MKI67 NOP2 PAPOLA PLXNA3 RPAIN ULK3

Column: 41467_2021_21204_MOESM4_ESM.xlsx-rMATS_GSK591_G564_A3SS-geneSymbol
Caption: GSC lines were analyzed to identify disruptive alternative splicing events (ASEs). A total of **1**  Supplementary Data 1
Genes (331): ABLIM1 ACIN1 ADGRG1 AFDN AGTPBP1 AKAP13 ALG9 ALPK1 ANAPC5 ANKHD1 APBB1 ARFGAP1 ARHGAP11A ASB8 ASNSD1 ASPH ATP11A AZIN2 BACC1 BAHD1 BAP1 BBS4 BCL2L12 BCLAF1 BCOR BRD1 BSDC1 BTN2A1 BTN3A1 BTN3A2 C12orf43 C1RL C1S C20orf204 C21orf58 CACNA1C CALD1 CAMK2D CAMTA2 CAST CCDC181 CCDC51 CCNJ CD34 CDC27 CDCA3 CDK11A CELF2 CEP170 CEP170B CHCHD6 CHCHD7 CHERP CHRD CNIH4 CNN2 CNTROB COBLL1 COMT COPA CRBN CSF1 CSNK1G3 CTNNB1 CXXC1 DCBLD2 DDX11 DERL1 DESI2 DLG1 DMXL2 DNAI1 DOCK1 DRC4 DYNC1I2 DYRK1B EDF1 EEF1D EFEMP2 EI24 EIF4G3 ELMO2 ELN EMC9 EME1 EML3 EMSY ENAH EPHB2 ERI2 ESRRA EWSR1 EXOC7 FAM111A FAM13C FDXR FKBP8 FLII FN1 FOSL1 FOXP4 FSCN2 GARIN5A GAS2L1 GBGT1 GIGYF2 GIT2 GPANK1 GPS1 GPX4 GUK1 HDAC5 HIVEP3 HLTF HOMER2 HOXB3 HSF4 HYAL3 IFT122 IGSF11 IL15 ILF3 ING4 INTS11 IQCN IRAK1 ISOC2 ITGA7 KANSL1 KCNMA1 KHNYN KIF1B KIF20B KIRREL1 KLHDC9 L3MBTL1 LDHD LIMD2 LRP1 LTBP1 MANBAL MAP7D1 MARF1 MARK3 MATN2 MBD1 MFF MGRN1 MIER1 MITF MLST8 MOSPD3 MPI MRE11 MRPL55 MSH5 MTFP1 MTFR1L MUC1 MUTYH MYADM MYO15B NACA NAPRT NAT9 NCAPH2 NCOA3 NCOA7 NDOR1 NFAT5 NFKB1 NOL4L NOP2 NPL NR1H3 NR6A1 NRDC NREP NUDT4 NUSAP1 OCIAD2 OGFOD2 OPTN ORMDL3 OSGEPL1 PABIR2 PALS1 PAM PCBP2 PCDH9 PCED1A PDE4DIP PFN2 PHC1 PHC3 PHF1 PHF23 PHKG2 PHTF1 PIK3CD PKMYT1 PLAGL1 PLEKHA6 POGZ PPP1R12C PPP1R3F PPP3CB PPP6R2 PPP6R3 PRIMPOL PRKAG1 PRKCSH PRR13 PRR4 PRRC2C PSAP PTBP1 PTGES2 PTMA PTMS PXN QKI RAB34 RAB4A RABL2A RALGAPB RALGPS1 RBBP7 RBM26 RBM42 RBM7 RC3H1 RFXANK RIC8A RNF111 RNF19B ROBO1 RPL30 RXRB SBNO1 SCAF4 SEC16A SEH1L SEMA6D SEPTIN8 SERBP1 SERF2 SERPINE2 SH3BP5 SHFL SIK3 SIPA1L1 SLC16A4 SLC25A39 SLC27A1 SLC29A4 SLC44A1 SNF8 SNX13 SORBS2 SRGAP2 SRPK3 SSBP2 STK36 STRN4 SULF2 SUPT20H SYNE2 SYNRG TAF1 TASOR TATDN3 TBC1D2 TBC1D31 TCF3 TCTN1 TDRD3 TENT2 TFDP2 TFPT THBS3 TIAM2 TIMELESS TK2 TMBIM4 TMCC1 TMEM263 TMEM91 TNIP1 TOR1AIP1 TPRKB TRIP12 TRIQK TRMT44 TROAP TTC23 TTC39A TTK TTYH1 TUBGCP4 TYMP UBE2A UBE2D3 UBE3A UBR5 USF2 USP48 VEGFB WDR86 WDR90 WWC1 ZCWPW1 ZDHHC20 ZEB2 ZFAND1 ZFAND2B ZNF100 ZNF23 ZNF24 ZNF274 ZNF30 ZNF347 ZNF462 ZNF557 ZNF566 ZNF575 ZNF607 ZNF764 ZNF780B ZNF83 ZSWIM8

Column: 41467_2021_21204_MOESM4_ESM.xlsx-rMATS_GSK591_G564_MXE-geneSymbol
Caption: GSC lines were analyzed to identify disruptive alternative splicing events (ASEs). A total of **1**  Supplementary Data 1
Genes (1373): ABCC4 ABCD4 ABCF1 ABHD12 ABHD8 ABI2 ABI3BP ABR ABRAXAS1 ACACA ACAD10 ACADVL ACBD4 ACBD6 ACO2 ACOX1 ACOX3 ACP1 ACSS1 ACTR2 ACTR3B ACTR6 ACYP2 ADAM15 ADAM9 ADCK1 ADGRG1 ADK ADNP AFF4 AFMID AFTPH AGAP1 AGAP3 AGPAT4 AIMP2 AK4 AKAP9 AKIP1 AKT1 AKT2 ALG11 ALG5 ALK ALPK2 AMBRA1 AMDHD2 ANAPC10 ANAPC16 ANAPC5 ANKFY1 ANKMY1 ANKRD27 ANKRD44 ANKS1B ANKS3 ANLN ANO10 ANO4 ANO6 ANP32E ANXA2 AP1G1 AP2B1 AP2M1 AP3S1 APBA2 APBB2 APBB3 APEH APEX1 APH1A APP APPL2 ARCN1 ARFGAP2 ARHGAP12 ARHGAP21 ARHGAP22 ARHGDIA ARHGEF1 ARHGEF7 ARID1B ARIH2 ARL5B ARMC1 ARNT ARPC2 ARPC4 ARPC4-TTLL3 ARPP19 ARSA ARSB ASAP1 ASH1L ASL ATAT1 ATE1 ATF2 ATG10 ATM ATP13A3 ATP5MC2 ATP5PO ATP6V0D1 ATP6V1H ATP8A1 ATRNL1 AUP1 AUTS2 B4GALT1 BABAM2 BACH2 BAHCC1 BARD1 BAZ2B BCAP29 BCL2L11 BCL2L13 BCL7A BCL7B BCL7C BCLAF3 BCR BECN1 BFAR BIN1 BIRC6 BLTP2 BLVRA BMAL1 BMAL2 BMPR1A BOK BRAP BRCA1 BRD1 BRD10 BRF1 BRPF3 BTBD1 BTBD19 BTN2A1 BTN3A2 BZW1 C19orf44 C2CD5 C9orf85 CAD CADM1 CALR CALU CAMK2G CAMTA2 CAPZA2 CARD19 CARD8 CASK CASP6 CAST CBFA2T2 CBFB CBX1 CBX5 CCAR1 CCDC138 CCDC14 CCDC88A CCDC90B CCDC91 CCM2 CCNDBP1 CCNJL CCNY CCNYL1 CCT4 CD164 CD44 CD46 CDC123 CDC16 CDC27 CDH13 CDK19 CDK5RAP2 CDK6 CDKL3 CDKN3 CEP290 CEP43 CEP57L1 CEP76 CFAP36 CFAP61 CFI CHCHD2 CHCHD3 CHD1L CHD2 CHD9 CHKA CHN1 CHTOP CIAO2A CIC CIMAP3 CLIC4 CLIP1 CLK2 CLPTM1 CLPTM1L CLU CNOT2 CNOT7 CNOT8 COA8 COL11A1 COL13A1 COL27A1 COL4A1 COL5A1 COL9A3 COMMD4 COMT COP1 COPE COPS3 COPZ1 COQ10B COQ5 COQ9 COX6C CPA6 CPEB4 CPLANE1 CPNE1 CPSF1 CPT1A CPT1C CPVL CRACD CREBBP CREBL2 CRELD2 CREM CRLS1 CROCC CRPPA CRTAP CS CSE1L CSGALNACT2 CSMD2 CSNK1A1 CSNK2A1 CTNND1 CTNND2 CTNS CTPS2 CTSC CTTN CTU2 CUEDC1 CUTA CYB5A CYBC1 CYRIB CYTL1 D2HGDH DAGLB DAP3 DARS2 DAXX DBNL DBT DCAF1 DCAF12 DCAF17 DCAF6 DCAF8 DCBLD2 DCLRE1C DCUN1D4 DDHD2 DDR1 DDX21 DDX55 DENND1A DENND2B DENND5A DENND5B DGKQ DGUOK DHDDS DHRS11 DHRS4 DHRS4L2 DHTKD1 DHX30 DHX9 DIABLO DIP2A DIPK1A DIS3L2 DLAT DLG1 DLG4 DLG5 DMD DMTF1 DMXL1 DNAH9 DNAJC10 DNAJC15 DNAJC21 DNAJC4 DNER DNM1 DNM1L DOCK7 DOP1A DPH5 DPY19L4 DPYD DRAM1 DRC10 DROSHA DSN1 DSTN DTNB DTX3L DYM DYNC2H1 ECD ECHDC2 EDC3 EDEM2 EDIL3 EEF1AKMT2 EEF1D EEIG1 EFCAB13 EFEMP1 EFEMP2 EGF EGLN1 EHBP1 EI24 EIF2A EIF2S3 EIF3H EIF3I EIF4B EIF4ENIF1 EIF4G3 ELOC ELOVL1 ELP3 EMC7 EMID1 EML3 EML6 ENKD1 EPB41 EPB41L2 EPB41L5 EPHA2 ERBIN ERCC2 ERF ERGIC1 ERGIC3 ERI3 ERMARD ESCO1 ESD ESRRG ESYT2 ETV4 ETV6 EVA1C EVI5 EXO1 EXOC5 FADS1 FAF2 FAHD2A FAM131A FAM13B FAM169A FAM171A1 FAM193A FAM20C FAM228B FAM3A FAM53B FANCD2 FANCE FARP1 FARS2 FAT1 FBLN1 FBN1 FBXL5 FBXO22 FBXW8 FCHSD2 FDFT1 FDX1 FEZ1 FGFR3 FGGY FHL2 FHL3 FHOD3 FKBP7 FLNA FLOT1 FLOT2 FLVCR1 FMNL2 FMNL3 FNDC3B FNTA FUCA2 FXR1 FXYD6-FXYD2 FYN GABBR1 GALT GANAB GAPDH GBP3 GCC2 GCDH GCN1 GCSH GFPT2 GGCX GIGYF1 GINM1 GINS1 GIPC1 GIT2 GK GLIS3 GLRX3 GMPR GNB1 GNG2 GNL1 GNPDA2 GOLM2 GOLPH3 GOSR2 GPBP1 GPM6B GPR108 GPR137B GPR161 GPRASP1 GPRASP2 GRB2 GRIA1 GRIA2 GRIA3 GRIK2 GRIPAP1 GSAP GSK3B GSN GSS GSTP1 GTF2F2 GTF2I GTPBP10 GUSB H2AZ2 HABP4 HACL1 HAT1 HAUS1 HAUS2 HAUS4 HBS1L HDAC1 HDAC10 HDAC5 HDDC2 HEATR5A HEATR5B HERC3 HERC4 HERPUD2 HEXA HGS HHAT HIF1A HIPK3 HIVEP3 HK1 HLTF HMBOX1 HMGCL HMGCS1 HMGN2 HNRNPA1 HNRNPA3 HNRNPC HNRNPD HNRNPH1 HNRNPLL HOOK3 HPCAL1 HROB HSCB HSD11B1L HSD17B12 HSD3B7 HSPA4L HUWE1 HYCC1 IDS IFI27L1 IFNAR1 IFT122 IFT52 IFT54 IFT88 IGFBP7 IL12A IL17RC IL17RD IL17RE IL1RAP IL32 IL6ST ILDR2 ILF3 IMMT INO80 INPP5A INPP5F INPP5K INTS11 INTS14 INTS8 INVS IPO9 IQCJ-SCHIP1 IQCK IRAK1 IRAK2 ISYNA1 ITGA7 ITGB1BP1 ITGB5 ITGB8 ITPK1 JTB KANK1 KANTR KARS1 KAT7 KBTBD2 KCNQ5 KCTD17 KCTD20 KCTD9 KHDRBS3 KIAA0319L KIF13A KIF13B KIF16B KIF26B KIRREL1 KLC1 KLHL2 KLHL20 KLHL22 KMT2E KRIT1 KTN1 KYAT1 L3MBTL1 L3MBTL4 LAMA5 LAMB1 LAMB2 LAMTOR5 LARP7 LARS1 LCA5L LCLAT1 LCTL LDAH LDHA LDLR LEF1 LGALS1 LGMN LHFPL2 LIAS LIMK1 LMBRD1 LMF1 LMO7 LONP2 LONRF3 LPXN LRCH3 LRP8 LRRC20 LRRFIP1 LRRFIP2 LRTOMT LSM14A LSM14B LSM2 LSS LTAP1 LTBP1 LTBP3 LTBP4 LYPLA1 LYRM1 MACROH2A1 MAD2L1 MAGOH MAN2B1 MAN2C1 MANBAL MANEA MAP2K4 MAP2K5 MAP3K13 MAP3K7CL MAP4K5 MAPDA MAPKAP1 MAPKAPK5 MAPRE1 MARCHF7 MARK3 MBNL1 MBOAT2 MCC MCCC1 MCRIP2 MDC1 MEAF6 MED1 MED13 MED6 MEF2A MEGF8 MELK MEMO1 METTL16 METTL26 METTL27 METTL3 METTL9 MFF MFSD8 MGME1 MICA MICAL2 MINPP1 MMP2 MND1 MOB1A MOB3A MOCS1 MORF4L1 MPDU1 MPHOSPH9 MPV17 MRC2 MRNIP MRPL45 MRPL48 MRPL55 MRRF MSH2 MSH5 MSN MSRA MTA3 MTHFSD MTMR1 MTO1 MTX1 MTX2 MUC1 MXD3 MXRA7 MYL6 MYLK MYOF MZF1 N4BP2 N4BP2L1 N4BP2L2 NAA16 NAA35 NAA40 NAB1 NADSYN1 NAGK NAGPA NAP1L1 NAPB NAXE NBN NBPF9 NBR1 NCK2 NCKAP1 NCOA1 NCOA6 NCOR2 NCS1 NCSTN NDE1 NDFIP1 NDST1 NDUFA3 NDUFAF6 NDUFAF7 NDUFV2 NECTIN3 NEDD1 NEDD4 NEDD9 NEIL2 NEK6 NELFE NEMF NEO1 NFASC NFATC4 NFIB NGLY1 NID1 NINL NIPA2 NIPSNAP2 NIT2 NLGN2 NME1-NME2 NOS1AP NOTCH2 NPAS3 NPC2 NPM1 NPRL2 NPRL3 NPTN NQO2 NRCAM NRP1 NRXN3 NSD2 NSMF NT5C NT5C2 NT5C3A NT5C3B NT5DC2 NTM NUBP2 NUDT3 NUDT4 NUP155 NUP214 NUP85 NUP93 NXPE3 OCIAD1 OCIAD2 ODF2 OGDHL OGFOD2 OMA1 OPHN1 OTUD3 OTUD4 OXCT1 OXSR1 P2RX6 P4HA2 P4HTM PACC1 PACRGL PAFAH1B1 PAFAH1B2 PAK3 PALB2 PALLD PALM2AKAP2 PAM PANK2 PARD3 PARD3B PARK7 PARP16 PARPBP PBDC1 PBRM1 PCBP4 PCDHGB2 PCDHGC4 PCM1 PCMT1 PCNP PCSK7 PDCD10 PDCD4 PDCD6 PDE9A PDGFC PDHX PDLIM3 PDXK PEAK1 PEBP1 PELI3 PEX3 PFKM PGAP2 PGLS PGM2L1 PGM3 PHF20 PHTF2 PI4KA PI4KB PIBF1 PICALM PIGG PIGQ PIK3C2A PILRB PITPNA PITPNB PKD2 PKIG PKM PLAAT3 PLAT PLCE1 PLEKHA2 PLEKHA4 PLEKHA7 PLEKHB2 PLEKHG1 PLOD2 PLOD3 PLP2 PLXNB3 PMF1-BGLAP PMS1 PMVK PNKP POGLUT3 POLA1 POLDIP3 POLG2 POLH POLL POLR3C POLR3GL POMGNT1 POMT1 PPA2 PPFIBP1 PPHLN1 PPIA PPIL6 PPM1M PPOX PPP1CB PPP1R12A PPP1R8 PPP2R3C PPRC1 PRDM5 PREPL PRIMPOL PRKAG2 PRKAR2A PRKD3 PRKN PRKRIP1 PRMT1 PRMT2 PRMT3 PRMT5 PRMT9 PROM1 PRR4 PRR5 PRRC2A PSD3 PSMB3 PSMB6 PSMB7 PSMD1 PSMD2 PSMD3 PSMD5 PSMD9 PSMF1 PSPH PSRC1 PTAR1 PTDSS2 PTGES3 PTGR2 PTK2 PTMA PTMS PTPN12 PTPN13 PTPN4 PTPRA PTPRZ1 PTTG1 PUDP PUM2 PUM3 PXDN PYCR1 PYCR2 QKI R3HDM1 R3HDM2 RAB11FIP3 RAB18 RAB22A RAB24 RAB28 RAB34 RAB5IF RABEPK RABGAP1 RABL3 RAC1 RACGAP1 RACK1 RAD17 RAD51D RAI1 RAI14 RALY RANBP10 RANBP3 RAP1B RAP1GDS1 RAPH1 RARS2 RASA1 RASGRP1 RBBP8 RBM28 RBM34 RBM39 RBM6 RBP1 RBX1 RCAN3 RCBTB2 RCC1L RCCD1 RDH11 RDH5 RDM1 RESF1 REX1BD RFFL RFTN1 RFX3 RGS12 RHBDD1 RHEB RIC8B RING1 RIPK1 RIPOR2 RMP64 RNASET2 RNF10 RNF14 RNF146 RNF169 RNF181 RNF24 RNF38 RNF4 RNPEP ROBO3 RPAIN RPL18 RPL21 RPL30 RPN2 RPRD2 RPS12 RPS18 RPS2 RPS27A RPS3 RPS3A RPS6KC1 RPS6KL1 RPS9 RRP1B RSAD1 RSL1D1 RSRC1 RTN3 RTN4 RUFY1 RUFY3 RUNX1T1 SAMD4B SBNO1 SCAMP4 SCAP SCAPER SCARB2 SCML1 SCNM1 SCNN1D SCRIB SEC11A SEC14L2 SEC16A SEC24B SEC31A SEC61A1 SEC61G SEC62 SECISBP2 SELENOF SELENON SEMA4B SENP2 SENP6 SEPTIN11 SEPTIN4 SERAC1 SERPINE1 SERPINE2 SETD2 SETD6 SETX SEZ6L SF3A3 SF3B3 SFSWAP SFXN5 SGTB SH3BGR SH3BP5 SH3D19 SH3GLB1 SH3GLB2 SH3PXD2A SH3YL1 SHOC2 SIK3 SIL1 SIPA1L2 SIPA1L3 SIRAL1 SIRT3 SIRT6 SLBP SLC12A2 SLC12A9 SLC16A4 SLC1A3 SLC20A2 SLC22A23 SLC23A2 SLC25A13 SLC25A30 SLC25A33 SLC25A39 SLC27A1 SLC2A8 SLC30A4 SLC33A1 SLC35D2 SLC35D4 SLC37A3 SLC38A12 SLC38A9 SLC41A3 SLC50A1 SLC66A2 SLC71A2 SLC8A1 SLC9D1 SLF2 SMAD2 SMARCE1 SMC5 SMU1 SMYD3 SNAP25 SNF8 SNRNP70 SNRPE SNRPN SNTG1 SNX14 SNX19 SNX27 SNX5 SNX6 SNX7 SOAT1 SOBP SOD2 SORBS1 SORBS2 SOS1 SOS2 SP3 SPAG1 SPATA13 SPATA17 SPATA18 SPATS2L SPECC1 SPECC1L SPIDR SPINT1 SPPL2A SPRED2 SRGAP2 SSBP2 SSBP3 SSH1 ST7L STARD10 STARD9 STAT5B STAU2 STEAP3 STING1 STK25 STRADA STRADB STRIP1 STRN3 STYXL1 SUDS3 SUGP2 SUMF2 SUMO3 SUOX SUV39H2 SVIL SYNE1 SYNE2 SYNRG SYTL2 TAB3 TAF2 TAF8 TANC1 TANGO2 TAPBP TAPT1 TARBP1 TARBP2 TASP1 TBC1D14 TBC1D15 TBC1D24 TBC1D25 TBC1D5 TBC1D7 TCEA1 TCF12 TCF4 TCOF1 TCTN1 TEAD1 TEDC2 TENM2 TEX264 TFCP2 TFDP1 TFDP2 TGFA TGFB1 TIAM1 TIMM44 TIMP1 TLK1 TLN1 TM7SF3 TM9SF3 TM9SF4 TMCO1 TMEM106C TMEM116 TMEM126B TMEM134 TMEM135 TMEM138 TMEM141 TMEM147 TMEM14B TMEM14C TMEM161B TMEM184C TMEM230 TMEM245 TMEM38B TMEM59 TMEM63B TMEM65 TMEM94 TMOD1 TMOD2 TMTC3 TNC TNFRSF10B TNRC6A TNS3 TOM1 TOP3A TPI1 TPM1 TPM2 TPM3 TPMT TPRKB TPST2 TRAF3 TRAF7 TRAFD1 TRAK1 TRAPPC4 TRIM14 TRIM33 TRIM44 TRIM5 TRIO TRIP12 TRIQK TRMT2B TRMT61B TRNAU1AP TRPC4AP TRPT1 TSC1 TSEN2 TSG101 TSLIG3C TSPAN11 TSPAN14 TSPAN17 TTBK2 TTC1 TTC17 TTI2 TTLL7 TTPAL TTYH1 TTYH3 TUBD1 TYMS UBA2 UBA52 UBAP1 UBAP2 UBAP2L UBE2E1 UBE2F UBE2G1 UBE2J2 UBE2K UBE2Q2 UBE2R2 UBE2V1 UBE3C UBXN2A UBXN2B UBXN4 UEVLD UNC119 UPF3A UQCC1 UQCC2 UROD USF2 USP10 USP13 USP34 USP40 USP48 USP53 UTP6 UXT VAPB VARS1 VAV2 VCAN VEGFB VEZT VIRMA VMP1 VPS13D VPS29 VPS36 WASF1 WBP1 WDHD1 WDR25 WDR41 WDSUB1 WIPF2 WTAP WWC1 XPNPEP1 XPO1 XPR1 XRCC6 XYLT2 YEATS2 YPEL5 YWHAE YY1AP1 ZBTB17 ZBTB20 ZC3H11A ZC3H14 ZCCHC17 ZDHHC3 ZDHHC4 ZFAND3 ZFPM1 ZFYVE19 ZFYVE27 ZGRF1 ZMAT4 ZMYM1 ZMYND8 ZNF133 ZNF185 ZNF268 ZNF316 ZNF365 ZNF438 ZNF451 ZNF532 ZNF544 ZNF561 ZNF664 ZNF69 ZNF692 ZNF793 ZSWIM7 ZWILCH ZYX ZZZ3

Column: 41467_2021_21204_MOESM4_ESM.xlsx-rMATS_GSK591_G564_A5SS-geneSymbol
Caption: GSC lines were analyzed to identify disruptive alternative splicing events (ASEs). A total of **1**  Supplementary Data 1
Genes (287): ABHD3 AFAP1L2 ALDH18A1 ANGPT1 ANK1 AOC2 AP4M1 APBA2 APTX ARAP3 ARF1 ARFIP1 ARHGAP22 ARHGAP26 ARL6IP4 ATAT1 ATF7 AURKA AURKB BAG6 BANP BCAR1 BCL2L1 BCS1L BDNF BRCA1 C19orf47 CALD1 CANX CCDC136 CENPK CENPW CHCHD7 CLDN12 CLEC16A CMTM4 CNN2 CNTROB COP1 CPSF7 CPT1C CREB3L4 CSAD CTNND1 CTSB CYB561 CYREN CYRIB DAG1 DALRD3 DHRS13 DLK2 DMPK DNAAF8 DNAJC19 DOK7 EEF1D EIF4B ELMO2 ELMOD3 ENY2 EOLA1 ERBIN ETF1 EVA1C EYA4 EZH2 FAM219A FANCL FASTK FBXL19 FBXO38 FGFR2 FIBP FIGNL1 FLNB FRMD6 FUZ FZR1 GABPB1 GAPVD1 GOLGB1 GON4L GPR162 GRIA4 GSKIP GSTK1 HDAC9 HECTD4 HIPK1 HMGA1 HMGN3 HNRNPC HNRNPH3 IFI6 IKBKG IL32 ING4 INPP5B INTS14 IQCJ-SCHIP1 IRF3 KAT6A KAT6B KLC1 LDAH LDB2 LETMD1 LIMCH1 LIN54 LMLN LRCH3 LSS LYN MAD2L2 MADD MAGI2 MAP4K4 MAPK10 MAPKAPK5 MATCAP1 MBD4 MBD5 MCM8 MED12 MED22 MEN1 MGME1 MIA2 MID2 MITF MLX MMP19 MPDU1 MRPL21 MRTFB MTCH1 MTRES1 MYL6 MYL6B MZF1 NAA38 NCK1 NDUFAF6 NDUFS5 NECAB3 NEIL2 NEMP1 NFATC1 NFKBIL1 NIT1 NKAPD1 NPHP1 NPL NR3C2 NRP1 NUDT1 NUP98 ODF2 OS9 OTUD5 PABPC4 PACS2 PAN2 PARD3 PCM1 PCMT1 PDE4DIP PDPN PEX6 PHOSPHO2 PHYH PITRM1 PLEC PLEKHB2 PLEKHS1 PLP1 PLXNB2 PMFBP1 PML POFUT2 POLD3 POLL PPIA PQBP1 PRDM10 PRKCSH PRRC2C PSMC3IP PTBP3 PTGES2 PTPRU PTPRZ1 PUM1 QTRT2 RAB15 RAB34 RABGAP1L RABL2B RB1CC1 RBIS RBMS1 RFX5 RHOC RMND1 RNF146 RNF185 RNF214 RNF31 RRBP1 RTEL1 SCN1A SDR39U1 SEC61G SEMA4G SH2B1 SLC22A17 SLC35A1 SLC44A3 SLX9 SMARCB1 SNX11 SPIDR SPINT1 SRSF7 SSNA1 SSR3 ST3GAL3 STARD3 STRADA TACC1 TBC1D7 TBC1D8 TBCE TCEAL3 TCF3 TEAD2 TENM2 TEX9 TFG THNSL1 TLE3 TMEM106C TMEM128 TNS2 TP63 TRERF1 TRIM24 TRIM6 TRMT2B TRNT1 TROAP TRPM3 TRRAP TSEN34 TSLIG1 U2AF2 U2SURP UBAP2L UBE2J2 UBE2V1 UBE4A UFM1 UNC5D UPF1 USP5 USP8 VCF2 WASHC4 XBP1 YAP1 ZC3H11A ZCCHC17 ZHX3 ZMYM3 ZMYND8 ZNF202 ZNF302 ZNF384 ZNF418 ZNF544 ZNF546 ZNF606 ZNF638 ZNF688 ZRANB3 ZSCAN26

Column: 41467_2021_21204_MOESM4_ESM.xlsx-rMATS_GSK591_G583_A3SS-geneSymbol
Caption: GSC lines were analyzed to identify disruptive alternative splicing events (ASEs). A total of **1**  Supplementary Data 1
Genes (365): ABI2 ACSL4 ACTMAP ADCY3 ADD1 AFDN AGER AGFG1 AKAP13 ALKBH6 AMOTL2 ANAPC5 AP2S1 APOBEC3H APOC2 ARFGAP1 ARHGAP11A ARHGEF10 ARL4A ARNT ARRB2 ASAH2B ASB8 ASNS ATP5MC2 ATP6V0A1 ATXN2L AURKB B4GALT3 BAHD1 BAP1 BBS4 BCLAF1 BCOR BEX3 BSCL2 BSDC1 BTN3A1 BUB1 C1RL CACNA2D2 CALD1 CAMSAP2 CAP1 CAPRIN2 CASP7 CAST CBX3 CBX7 CC2D1B CCDC142 CCDC181 CCDC74B CDK4 CELF1 CENPE CEP170B CEP78 CEP97 CERS4 CFAP410 CHRD CHTOP CIB1 CLASP1 CLINT1 CNBP CNOT3 CNTNAP3 CNTNAP3B CNTROB COL6A2 COX18 CSMD2 CSNK1G3 CTNNB1 CUX1 CYP2R1 CYTH2 DALRD3 DBNL DCTN3 DDX39B DEF8 DENND4A DHPS DLG1 DNAJC4 DONSON DRC4 DTNA DVL2 DYRK1A EEF1D EI24 EIF2B4 EIF4G1 EMC9 EML3 EMSY ENAH ENTREP3 ERVK3-1 ESRRG ETNK2 EWSR1 FAM111A FAM149A FAM76B FCSK FDXR FGFR3 FLT3LG FMR1 FN1 FNBP1 FOXM1 FSCN2 FUBP1 FXYD6 GIT2 GLI4 GNAS GOLGB1 GPS1 GPX4 GTF2IRD1 GTPBP3 GUCD1 GUCY1A1 GUCY1B1 GUK1 HAGHL HCFC1 HDAC5 HERPUD1 HIF1A HLA-C HOMER2 HOXB3 HROB IDH3G IFFO1 IGF2BP2 IL15 INTS11 IRAK1 ITGA7 KALRN KIAA1217 KIF18B KLHDC4 LST1 LTBP1 LUC7L LYPLAL1 MANEAL MAP4K4 MARF1 MARK3 MATR3 MED12 MEIS3 MGRN1 MKNK2 MLLT10 MPV17 MRE11 MRNIP MSH5 MSH6 MSI2 MTFP1 MTFR1L MTHFD1L MUTYH MYADM MYCBP MYL6 MYRF NACA NAT9 NAXD NCOA3 NCOA7 NFE2L1 NFYC NOL4L NPR3 NRDC NUP107 NUSAP1 NYAP1 OGA OPTN ORMDL3 OSBPL2 OXNAD1 PABIR2 PALS1 PAN2 PCBP2 PDCD6IP PDE4DIP PDHA1 PEX10 PFN2 PHC1 PHF1 PHF10 PHF6 PHKG2 PHRF1 PHTF1 PIGH PITPNM1 PLAGL1 PLD3 POLD1 POLM PPIL3 PPP1R12C PPP1R9A PPP4R1 PPP6R2 PPP6R3 PRDM16 PRR13 PRUNE2 PSMA4 PSMC4 PSMD9 PSPH PTMS PUM1 PUS7 PXN QKI RAB34 RAB8A RABL2B RAD52 RALGAPB RALGDS RANBP10 RAVER2 RBFOX2 RBM23 RBM26 RER1 REV1 RGL3 RIPOR1 RMDN1 RNF111 RNF167 RNF19B RNF216 ROBO1 RPL15 RPL27A RPP21 RTRAF SAAL1 SAFB SAMD11 SCAF4 SCARF2 SCG5 SCYL1 SEC24B SEMA3B SEMA6D SEPTIN5 SEZ6L2 SF1 SHFL SIRT6 SLC25A10 SLC27A1 SLC35A5 SLC44A1 SLC44A3 SLIRP SMAD7 SMARCA4 SNCG SNRPN SORBS2 SORT1 SRGAP2 SSBP2 STARD3 STAT3 STK36 STK40 STX4 STXBP2 SULT1C2 SYBU SYNE2 SYNRG TAF1 TASOR TBC1D2 TCF4 TCTN1 TECR TGFBR1 TGFBR3 THBS3 TICRR TJAP1 TLE3 TMEM130 TMEM161A TMEM161B TMEM91 TRA2A TRAPPC13 TRIM73 TRIP12 TRIT1 TRPM7 TRPT1 TSC2 TSNARE1 TTK UBE2D3 USF2 UXS1 VARS2 VPS54 WAC WASHC3 WDR45 WDTC1 WNK1 XRCC3 XRN1 YTHDC1 ZC3H14 ZDHHC20 ZMIZ1 ZMIZ2 ZMYND8 ZNF100 ZNF133 ZNF169 ZNF181 ZNF24 ZNF250 ZNF326 ZNF334 ZNF419 ZNF462 ZNF584 ZNF607 ZNF655 ZNF684 ZNF7 ZNF84 ZSCAN32 ZSCAN5A ZSWIM8

Column: 41467_2021_21204_MOESM4_ESM.xlsx-rMATS_GSK591_G583_MXE-geneSymbol
Caption: GSC lines were analyzed to identify disruptive alternative splicing events (ASEs). A total of **1**  Supplementary Data 1
Genes (1752): AACS AARS2 AARSD1 AASDH ABCB6 ABCB9 ABCC1 ABCD4 ABHD11 ABHD12 ABHD14A ABHD18 ABHD6 ABI2 ABTB3 ACAA1 ACACA ACAD10 ACAD8 ACADVL ACBD6 ACER3 ACLY ACOX1 ACP1 ACTMAP ACTR2 ACTR3 ACTR3B ADA ADAM10 ADAM19 ADAM32 ADAMTS13 ADCK2 ADD1 ADGRB2 ADNP ADPGK AFF3 AFG1L AGAP2 AGER AGFG1 AGPAT4 AGPAT5 AGPS AGRN AHI1 AHSA1 AIP AKAP10 AKAP9 AKR1B1 AKT1 AKT3 ALDH16A1 ALDH2 ALG12 ALG13 ALG3 ALG5 ALG8 ALKBH1 ALKBH3 ALKBH5 ALKBH6 AMMECR1L ANAPC1 ANAPC10 ANAPC16 ANKRD29 ANKRD6 ANKS3 ANLN ANO10 ANXA5 AP1S1 AP2M1 AP3D1 AP3S1 AP4M1 AP5Z1 APBA2 APBA3 APBB2 APEX1 APOBEC3F APP APRT APTX AREL1 ARF4 ARFGAP1 ARFGAP3 ARFIP1 ARHGAP10 ARHGAP12 ARHGAP17 ARHGAP18 ARHGAP26 ARHGDIA ARHGEF25 ARHGEF40 ARHGEF7 ARID1B ARID4A ARL1 ARL6IP4 ARMC1 ARMC9 ARMCX5-GPRASP2 ARNT ARPC1A ARPC1B ARPC2 ARPC4-TTLL3 ARRB2 ARSD ARSL ARVCF ASAP1 ASAP2 ASB9 ASCC1 ASCC2 ASIC3 ASL ATE1 ATF1 ATF7IP ATG10 ATG16L2 ATM ATP13A1 ATP2A2 ATP2C1 ATP5MC2 ATP5MJ ATP5PB ATP6V0A1 ATP6V0A2 ATP6V1D ATP6V1H ATXN2L ATXN3 AVL9 AZIN2 B3GALNT2 B4GALT4 B4GALT6 BABAM1 BABAM2 BACE1 BANP BAX BAZ1A BAZ1B BBS7 BCAT1 BCAT2 BCL2L11 BCL2L13 BCL7B BCLAF3 BFAR BICD1 BIN1 BIRC6 BLVRB BMAL2 BMERB1 BMPR1B BMS1 BORA BPTF BRD10 BRF1 BRPF3 BSDC1 BTBD1 BTBD7 BTN2A1 BUD23 BZW1 C12orf75 C2orf76 C6orf52 C6orf62 C9orf78 CAAP1 CABIN1 CACNA1D CACNG7 CADPS2 CALM2 CALU CAMSAP1 CAMSAP2 CAMTA1 CANX CAPN3 CAPN7 CARD19 CARD8 CARF CARM1 CASD1 CASK CAST CBFB CBX1 CBX4 CBX5 CCDC117 CCDC125 CCDC136 CCDC15 CCDC24 CCDC88A CCDC90B CCHCR1 CCM2 CCNT1 CCNY CCNYL1 CCP110 CCT3 CD164 CD46 CDC16 CDC25C CDC42BPA CDC73 CDK10 CDK11A CDK14 CDK17 CDK19 CDK4 CDK6 CDKL3 CDPF1 CEACAM19 CELF1 CENATAC CENPE CENPH CEP164 CEP192 CEP57L1 CEP70 CERCAM CERS5 CFAP263 CFAP298 CHD2 CHFR CHKA CHN1 CHN2 CIAO2A CIZ1 CKLF CKLF-CMTM1 CLHC1 CLINT1 CLIP1 CLN3 CLN6 CLTC CLU CMTM7 CNIH3 CNN2 CNOT6 CNOT8 CNST CNTNAP3B CNTROB COG5 COG8 COL11A1 COL12A1 COL13A1 COL18A1 COL1A1 COL1A2 COL4A5 COL5A1 COL6A1 COL6A2 COL6A3 COMMD7 COP1 COPE COPG1 COPS3 COPS7B COPS8 COPZ1 COPZ2 COQ5 COQ7 CORO6 COX16 COX6C CPNE1 CPSF1 CPSF3 CPT1A CPT1B CPT1C CREBBP CREBL2 CREM CRIM1 CRLS1 CROCC CRTAP CRTC1 CRTC3 CRYL1 CSGALNACT2 CSNK1G2 CSNK1G3 CSNK2A1 CTBP2 CTTN CTU2 CUL5 CUX1 CWF19L2 CYB5B CYRIB CYTH1 CZIB DAG1 DAGLB DALRD3 DAP3 DARS1 DAXX DAZAP2 DBNL DBT DCAF12 DCAF17 DCAF8 DCBLD1 DCBLD2 DCLK1 DCLRE1C DDAH1 DDHD2 DDX19A DDX49 DECR1 DECR2 DEF8 DENND1A DENND2A DENND2B DENND4A DENND4B DGCR2 DGKZ DGLUCY DGUOK DHRS4 DHRS7B DHTKD1 DHX35 DHX40 DIABLO DIAPH3 DIP2A DKC1 DLG1 DLG5 DLST DMRT1 DNAAF9 DNAJA3 DNAJB14 DNAJC10 DNAJC7 DNAL1 DNM1L DNM2 DONSON DPAGT1 DPH5 DPP8 DPY19L4 DPYD DRC8 DROSHA DTNB DTNBP1 DTWD1 DTX3L DUSP22 DYM DYNC1I2 DZIP1 E2F6 ECE1 EDC3 EDEM2 EDIL3 EEF1D EEF2KMT EGLN1 EHBP1 EHMT2 EI24 EIF2A EIF2D EIF2S2 EIF3H EIF4B EIF4G1 EIF4G2 EIF4G3 EIF5B ELF2 ELK3 ELOC ELOVL5 ELP2 EMID1 EML2 ENDOV ENKD1 ENTPD5 ENTREP2 ENTREP3 EPB41 EPB41L1 EPB41L2 EPB41L5 EPHB4 ERBIN ERCC1 ERCC2 ERG28 ERGIC1 ERGIC3 ERI3 ERLEC1 ESCO1 ESYT2 ETNK1 ETV4 ETV6 ETV7 EVI5 EXOC1 EXOC5 EXOC6 EXOC7 EYA4 EZH1 FADS3 FAF1 FAF2 FAIM FAM120A FAM135A FAM13A FAM169A FAM171A1 FAM177A1 FAM216A FAM219B FAM228B FAM53B FANCA FANCI FARP1 FASTKD1 FAXDC2 FBLN1 FBN2 FBRSL1 FBXL5 FBXW8 FCRLA FCSK FDPS FDX1 FEZ2 FGFR1 FGFR3 FHL2 FIG4 FKBP7 FLNA FLOT1 FLOT2 FLT3LG FMNL3 FN1 FNDC3B FNIP1 FNTA FOXJ3 FOXK2 FOXP1 FOXRED1 FPGS FSD1 FSTL3 FTO FUS FUT8 FXYD5 FYCO1 GABPB2 GAK GALNT2 GAPVD1 GARRE1 GART GATAD2A GBF1 GCAT GCFC2 GCLC GCSH GEMIN2 GET3 GFUS GGA1 GGA3 GGNBP2 GINS1 GIPC1 GIT1 GIT2 GK GLG1 GLIS3 GLUD1 GMEB1 GNA12 GNAS GNB1 GNB2 GNG2 GNL1 GOLGA1 GOLGA3 GOLGA4 GOLGB1 GPATCH11 GPATCH2L GPBP1 GPC6 GPD1L GPD2 GPHN GPI GPN3 GPR107 GPR108 GPR155 GRB10 GRINA GRIPAP1 GRK4 GSN GSPT1 GSS GSTA4 GSTK1 GTF2F2 GTF2I GTF3C1 GTPBP10 GTPBP4 GUCD1 GUCY1A2 GUK1 GUSB GXYLT2 H2AZ2 HACD3 HACE1 HACL1 HADHA HAT1 HAUS1 HAUS5 HAUS6 HBS1L HCN3 HDAC10 HDAC11 HDAC8 HDX HERPUD2 HEXA HEXD HFE HGS HGSNAT HHAT HIBCH HIF1A HIKESHI HIPK3 HM13 HMGCL HMGN2 HMGXB3 HNRNPA2B1 HNRNPD HNRNPH1 HNRNPH3 HNRNPM HOOK3 HPF1 HROB HSD11B1L HSD17B12 HSDL2 HSF2BP HSP90B1 HSPA4 HSPA9 HUWE1 HYCC2 IFI27L1 IFT25 IFT38 IFT80 IFTAP IGF2BP2 IGF2BP3 IGFBP7 IGHMBP2 IKZF3 IL12A IL13RA1 IL15RA IL17RB IL17RD IL18 IL1RAP IL33 IL4R IL6ST ILF3 ILKAP IMMP1L IMPDH2 INPP5B INTS10 INTS3 IP6K1 IPO13 IPO7 IQCK IQGAP3 IQSEC1 IRAK1 IRF7 ISOC2 ISYNA1 ITCH ITGA2 ITGA2B ITGA7 ITGAV ITGB1BP1 ITGB3BP ITGB5 ITPR1 ITSN1 JADE2 JAG2 JAKMIP2 JARID2 JMJD1C JOSD2 KANSL3 KARS1 KAZALD1 KCNH2 KCNT2 KCTD1 KCTD17 KCTD20 KDM1A KDM3B KDM4B KDM4C KDM5D KHDRBS1 KIAA0232 KIAA0319L KIAA1671 KIF11 KIF13A KIF1C KIF27 KIFC3 KLC1 KLF12 KLHDC10 KLHL18 KLHL2 KNTC1 KPNA1 KPNA6 KRI1 KRIT1 KTN1 KYAT1 L3MBTL1 LAMB1 LAPTM4B LARP7 LARS1 LBR LCA5L LCMT1 LCOR LCORL LCTL LDLR LEMD1 LETMD1 LIAS LIG1 LIG3 LIMK1 LIN54 LIN7B LIPG LMBR1L LMF2 LMO7 LOXL1 LRIG1 LRP8 LRRC20 LRRC41 LRRC49 LRRFIP1 LRRFIP2 LRTOMT LSM14A LSM14B LTAP1 LTBP1 LTBP2 LTBP3 LTBP4 LTN1 LTO1 LUC7L LUC7L2 LYPD6B LYPLA1 LYPLAL1 MACF1 MACROH2A1 MAD1L1 MADD MAGOH MAGT1 MALT1 MAMLD1 MAN2B1 MANBA MAP2 MAP2K2 MAP2K4 MAP2K5 MAP3K5 MAP4K4 MAPK6 MAPK8 MAPKAP1 MAPKBP1 MARCHF2 MARCHF7 MARF1 MARK3 MARVELD2 MATN2 MATR3 MAVS MBD1 MBD2 MBD3 MBNL1 MBTPS1 MCM8 MCPH1 MCRIP2 MCRS1 MCUR1 MDC1 MDFIC MDK MDM2 ME3 MECOM MED15 MED20 MED22 MED27 MED4 MEF2A MEF2C MELK MEMO1 METAP1 METTL15 METTL16 METTL27 METTL5 METTL6 MFSD8 MGLL MGME1 MGST2 MIB2 MICAL2 MIGA2 MINDY3 MITD1 MKLN1 MLH1 MLX MMP2 MMS19 MOB1A MOB4 MORF4L1 MOV10L1 MPDU1 MPDZ MPHOSPH9 MPV17 MRC2 MRM3 MRNIP MRPL4 MRPL45 MRPL48 MRPL55 MRPS15 MRPS18C MRPS25 MRPS31 MRRF MRTFA MSI2 MTDH MTFMT MTFR1 MTHFD1L MTHFD2 MTHFSD MTMR10 MTMR14 MTRES1 MUC1 MUTYH MYB MYBBP1A MYDGF MYH10 MYL6 MYLK MYO1B MYO5A MYOF N4BP2 N4BP2L2 NAA20 NAA25 NAA60 NAB1 NADK NAPB NASP NAV2 NAXD NBPF9 NCBP3 NCK2 NCOR1 NCOR2 NCS1 NDC1 NDE1 NDRG3 NDUFA7 NDUFAF5 NDUFAF7 NEDD1 NEDD4 NEIL2 NEK1 NEK6 NEK7 NEK9 NELFE NEMF NETO2 NEXN NFATC3 NFATC4 NFE2L3 NFIX NFKB1 NFU1 NFX1 NFYC NHSL2 NID1 NIPA2 NME1 NME7 NMRAL1 NONO NOP16 NOTCH3 NPC1 NPL NPLOC4 NPTN NQO1 NQO2 NR2C1 NRCAM NRDC NRG2 NRP2 NRXN3 NSD2 NSL1 NSMAF NSUN5 NT5C2 NT5C3B NT5DC2 NT5DC3 NTM NTNG1 NUBP1 NUBP2 NUCB2 NUCKS1 NUDT1 NUDT22 NUDT3 NUDT5 NUDT6 NUFIP1 NUP107 NUP133 NUP155 NUP43 NUP50 NUP88 NUSAP1 NVL NXPE3 OAS3 OBSCN OBSL1 OCIAD1 OCIAD2 ODR4 OGA OGDH OGDHL OGG1 ORC2 OS9 OSBPL11 OSBPL1A OSBPL6 OSER1 OXCT1 P4HA1 P4HA2 P4HB P4HTM PAAF1 PAFAH1B1 PAIP1 PAK1 PAK3 PALLD PALM2AKAP2 PAM PARD3B PARK7 PARL PARP12 PARP4 PARPBP PAX6 PAXX PBX1 PCBP2 PCCA PCCB PCED1A PCNP PCNX2 PCSK7 PDCD2L PDCD6IP PDE4DIP PDE8A PDGFRL PDLIM4 PDS5A PDSS2 PES1 PEX13 PEX16 PEX5 PEX5L PEX6 PFDN6 PFKFB4 PFKM PGAP2 PGAP3 PGK1 PGS1 PHACTR4 PHB1 PHC1 PHF20 PHKA2 PHKB PHLPP2 PHTF1 PHTF2 PHYKPL PI4KB PIGF PIGP PIGU PIH1D1 PIK3C3 PIKFYVE PIR PISD PITPNA PKM PKNOX2 PKP4 PLA2G4C PLAGL1 PLAT PLBD2 PLCG1 PLD3 PLEKHA4 PLEKHB2 PLEKHN1 PLGRKT PLK4 PLOD2 PMF1-BGLAP PMS1 PMS2 PNKP POFUT1 POGLUT2 POLB POLDIP3 POLH POLK POLL POLR3B POLRMT POMT1 POSTN POT1 PPA2 PPCDC PPEF1 PPHLN1 PPIA PPIL3 PPOX PPP1R12A PPP1R18 PPP1R21 PPP1R37 PPP1R9B PPP2R2A PPP2R2D PPP2R3C PPP3CC PPP4C PPP4R2 PPP6R1 PPP6R3 PPRC1 PREPL PRIMPOL PRKAR2B PRKCA PRKCSH PRKN PRKRIP1 PRMT1 PRMT2 PRMT5 PROM2 PRPF3 PRPS2 PRUNE1 PSAT1 PSMA4 PSMA6 PSMB6 PSMD1 PSMD11 PSMD13 PSMD3 PSMF1 PSPH PSRC1 PTCD2 PTDSS2 PTGES3 PTGR2 PTK2 PTK7 PTMA PTOV1 PTP4A2 PTPA PTPN11 PTPN12 PTPRB PTPRF PTPRG PTTG1IP PUM1 PUM2 PUS7 PUS7L PXMP2 QKI QPCTL QSER1 QTMAN R3HDM2 RAB10 RAB13 RAB14 RAB28 RAB34 RAB3GAP2 RAB4A RAB8B RABEP2 RABEPK RAC2 RAD1 RAD17 RAD18 RAD23B RAD51C RAD51D RAI14 RALA RALB RALGPS2 RANBP10 RANBP9 RANGAP1 RAP1B RAP1GAP2 RAPGEF1 RAPH1 RARA RASA3 RBBP8 RBFA RBFOX2 RBM22 RBM27 RBM34 RBM5 RBM6 RBMS1 RBMS2 RBX1 RCAN3 RCC1L RCC2 RCCD1 RDH11 REEP3 RELA RELCH REM1 REPS2 RER1 RERE RETREG3 REV1 REV3L REXO2 RFT1 RFWD3 RFXANK RGL1 RGP1 RGS12 RHBDD3 RHBDL2 RHCE RHOA RHOJ RIMS2 RIPK1 RIPOR1 RLF RNF10 RNF121 RNF13 RNF14 RNF144A RNF167 RNF168 RNF175 RNF181 RNF212B RNF25 RNF4 RNPEP RNPEPL1 ROBO1 ROBO3 RPA1 RPAIN RPAP1 RPE65 RPL11 RPL13 RPL13A RPL14 RPL18A RPL21 RPL26 RPL28 RPL3 RPLP0 RPN1 RPN2 RPP14 RPS12 RPS16 RPS2 RPS25 RPS3A RPS6KA1 RPS6KA3 RPS7 RPSA RPTOR RRBP1 RRP12 RSF1 RSPH3 RSU1 RUFY3 RUNX2 SAE1 SAMD11 SAMD4A SAMD4B SAMD8 SBDS SBNO1 SCAF8 SCAPER SCARF2 SCLY SCMH1 SCN2A SCRIB SCRN3 SDCCAG8 SEC11A SEC14L1 SEC16A SEC24B SEC31A SELENBP1 SELENOF SELENON SELENOW SEMA3A SEMA4B SENP1 SENP5 SEPTIN10 SEPTIN9 SERINC3 SERPINE1 SF1 SF3A3 SF3B3 SFI1 SFXN5 SGTA SH3BGR SH3BP5 SHARPIN SHLD2 SHOC2 SHROOM4 SIK2 SIN3B SIRAL1 SIRT5 SKA3 SLC10A7 SLC11A2 SLC12A9 SLC17A5 SLC1A3 SLC20A2 SLC23A2 SLC25A1 SLC25A13 SLC25A36 SLC25A39 SLC25A45 SLC29A2 SLC2A11 SLC2A12 SLC2A13 SLC2A8 SLC30A5 SLC30A6 SLC35D4 SLC35E3 SLC35F2 SLC35F5 SLC35H1 SLC37A1 SLC37A3 SLC38A1 SLC38A6 SLC39A13 SLC39A9 SLC41A3 SLC44A1 SLC50A1 SLC66A1 SLC66A2 SLC6A6 SLC71A2 SLC9D1 SLCO3A1 SLMAP SMAD2 SMARCAD1 SMARCAL1 SMARCC1 SMC4 SMC5 SMG6 SMIM7 SMO SMU1 SMURF2 SNAP23 SNAP25 SNAPC4 SND1 SNF8 SNRNP70 SNRPN SNX17 SNX19 SNX3 SNX5 SNX6 SNX7 SOAT1 SOD2 SORBS2 SORBS3 SP100 SP3 SPAG1 SPAG4 SPAG5 SPARC SPAST SPATA18 SPIDR SPIN1 SPNS1 SPP1 SPRED2 SRA1 SRM SSB SSBP2 SSH1 SSH2 ST3GAL1 ST3GAL4 ST6GALNAC4 ST7L STAG1 STAM2 STARD3 STAT2 STAU1 STAU2 STIL STK26 STK32B STK39 STN1 STRADA STT3B STX8 STXBP3 STYXL1 SUB1 SUGT1 SULF2 SUMF2 SUN1 SUOX SVIL SYNE1 SYTL2 SZT2 TAB3 TACC2 TADA2A TAF1C TAF6 TANC1 TANGO2 TAOK1 TAP1 TAPBP TASOR TASOR2 TASP1 TATDN3 TAX1BP1 TBC1D12 TBC1D14 TBC1D15 TBC1D22A TBC1D22B TBC1D25 TBC1D32 TBCE TBCEL TBL1XR1 TBL1Y TCAIM TCF7L1 TCOF1 TCTN1 TEAD1 TEAD3 TEN1 TEP1 TEX264 TFDP1 TFIP11 TGFBI THBS3 THOC2 THRAP3 THUMPD3 TIMM23 TIMMDC1 TJAP1 TJP2 TK2 TLK2 TLL2 TM4SF1 TM7SF3 TM9SF2 TMBIM6 TMC6 TMCO4 TMED8 TMEM106A TMEM116 TMEM120B TMEM131 TMEM134 TMEM135 TMEM138 TMEM141 TMEM14B TMEM161B TMEM167A TMEM168 TMEM185A TMEM225B TMEM248 TMEM25 TMEM38B TMEM50B TMEM59 TMEM63A TMEM8B TMLHE TMOD1 TMPO TMTC1 TMTC2 TMTC3 TMX3 TNC TNFAIP2 TNFRSF9 TNKS TNPO1 TNRC6A TNRC6B TNRC6C TNS3 TOGARAM1 TOM1L1 TOM1L2 TOP3A TOP6BL TOR1AIP1 TP73 TPD52L2 TPM1 TPM2 TPM3 TPRA1 TPRKB TPST1 TPT1 TPTE TRAF2 TRAK1 TRAPPC10 TRAPPC13 TRAPPC4 TRDMT1 TRIM24 TRIM28 TRIM37 TRIM5 TRIM65 TRIO TRMT2B TRMT44 TRMT61B TRNAU1AP TRPM4 TRPT1 TRPV4 TSC22D4 TSLIG1 TSLIG3C TSPAN11 TSPAN14 TSPAN3 TSPAN4 TSPAN9 TTBK2 TTC13 TTC14 TTC23 TTC27 TTC3 TTC39B TTC7B TTC8 TTL TTLL11 TTLL3 TTLL7 TUB TUBD1 TULP3 TXNRD1 TYK2 TYMS TYW1 UBA52 UBAC1 UBAC2 UBAP1 UBAP2L UBE2B UBE2C UBE2D2 UBE2E1 UBE2F UBE2G1 UBE2J2 UBE2Q2 UBE2R2 UBE2V1 UBE3A UBE3C UBL5 UBLCP1 UBQLN1 UBR2 UBR4 UBTF UBXN2B UBXN4 UBXN7 UBXN8 UCHL3 UGGT2 UNKL UPF3A UQCC1 UQCRH UROD USF1 USP1 USP10 USP11 USP13 USP15 USP16 USP20 USP25 USP32 USP42 USP43 USP48 USP53 USP8 USP9X UST UTRN UXS1 UXT VAPB VAT1 VCAN VEZT VIRMA VMP1 VPS26A VPS29 VPS33A VPS35L VPS4B VSIG10 WASF1 WDFY1 WDR12 WDR26 WDR44 WDR45 WDR45B WDR47 WDR59 WDR7 WHRN WIPF2 WWOX XIAP XPNPEP1 XPNPEP3 XPO1 XPO6 XPOT YAP1 YEATS2 YIPF2 YIPF3 YIPF4 YPEL5 YY1AP1 ZBTB17 ZBTB48 ZBTB8A ZC3H11A ZC3H14 ZC3H7B ZC3HC1 ZCCHC7 ZCCHC8 ZCWPW1 ZDHHC16 ZDHHC20 ZDHHC5 ZEB1 ZFPM1 ZFY ZFYVE27 ZHX2 ZKSCAN8 ZMYM1 ZMYND11 ZMYND8 ZNF100 ZNF12 ZNF197 ZNF274 ZNF322 ZNF33B ZNF346 ZNF415 ZNF423 ZNF43 ZNF516 ZNF532 ZNF559 ZNF562 ZNF592 ZNF638 ZNF664 ZNF69 ZNF692 ZNF761 ZNF83 ZNF841 ZNG1B ZSCAN20 ZSWIM4 ZSWIM7 ZUP1 ZYG11B ZZZ3
